Source: Rummagene, which extracts columns of genes from supplementary tables. Genes are given as human symbols even where the study used another organism, and not in the table's order.

Genes (10): ATP5PF, F3, F9, F12, F5, F7, F10, F8, F11, F2
Column: main.nxml--Function
Caption: comparison result of the CFOA and the other algorithms under study is presented in **Table 1**  Comparison results of the CFOA and the other algorithms under studyF1MeanStDF2F3F4F5F6F7F8F9F10F11F12

Paper: PMC10784167
